Paper: PMC9018704
Gene lists read by software from the paper's tables and supplementary files (Rummagene). Names were converted to human gene symbols, whatever the organism studied; row order is not kept.

Column: 41467_2022_29693_MOESM8_ESM.xlsx-Fig_7-Fig_7a; 41467_2022_29693_MOESM8_ESM.xlsx-Fig_7-Fig_7b; 41467_2022_29693_MOESM8_ESM.xlsx-Fig_7-Fig_7c; 41467_2022_29693_MOESM8_ESM.xlsx-Fig_7-Fig_7d; 41467_2022_29693_MOESM8_ESM.xlsx-Supplementary_Fig_27-Supplementary_Fig_27; and 2 more
Genes (5): C6orf47 BAG6 PRB3 CLIC1 GPANK1
